Gene lists read by software from the paper's tables and supplementary files (Rummagene). Names were converted to human gene symbols, whatever the organism studied; row order is not kept.

Genes (5): ABCA4, IL6, UCP1, HSD11B1, FMOD
Column: fendo-10-00548.nxml--Unnamed_0
Caption: Detection System (MJ Research, MA, USA). Reaction conditions and primer sequences were reported in **Table 4**  qPCR conditionsUCP1HMBSPPARGC1ATFAMTBX1SLC27A1

Genes (6): SLC27A1, HMBS, TFAM, UCP1, TBX1, PPARGC1A
Column: fendo-10-00548.nxml--Official_symbol
Caption: Detection System (MJ Research, MA, USA). Reaction conditions and primer sequences were reported in **Table 4**  qPCR conditionsUCP1HMBSPPARGC1ATFAMTBX1SLC27A1

Paper: PMC6692889
